Paper: PMC7618695
Source: Rummagene, which extracts columns of genes from supplementary tables. Genes are given as human symbols even where the study used another organism, and not in the table's order.

Column: EMS211947-supplement-Supplementary_Material.xlsx-ST1-Unnamed_8
Genes (49): ANGPTL8, ANKRD22, AP4E1, ARB2A, ATAD2B, ATF7IP2, BABAM2, BDNF, C2CD5, C9orf72, CMC1, CSMD1, DSG1, EDIL3, FBN1, FRMD3, GALK2, GALNT2, GPC1, HLX, HYAL1, HYPK, ITPRIP, KCNIP4, KIAA0825, KIT, LRRC42, LSP1, ME3, MYO1E, MYO5A, MYO7A, MZT1, NEDD4, PDE4D, PHLDA3, PMPCB, PRR23A, PTPN5, RETSAT, SETBP1, TAB2, TEX44, TFB2M, USP8, UTRN, WDR72, ZMYM2, ZNF385D
